Paper: PMC8967035 (part 4 of 10)
Source: Rummagene, which extracts columns of genes from supplementary tables. Genes are given as human symbols even where the study used another organism, and not in the table's order.

Column: pone.0262378.s014.xlsx-S2A-Unnamed_2
Genes (1775): A2M, A4GALT, ABCA1, ABCA12, ABCA2, ABCB4, ABCB9, ABCC1, ABCC3, ABCC4, ABCC5, ABCG1, ABCG2, ABHD11, ABHD14A-ACY1, ABHD17C, ABLIM3, ABTB2, ACACA, ACACB, ACAP3, ACKR3, ACOX3, ACP3, ACSL3, ACSS1, ACTL10, ACY1, ADAM15, ADAMTS1, ADAMTS19, ADAMTSL3, ADAP1, ADCY5, ADCY6, ADCY9, ADGRB2, ADGRD1, ADGRE5, ADGRF4, ADGRG1, ADGRG6, ADGRL1, ADGRL2, ADM2, ADM5, ADORA1, ADORA2A, ADORA2B, ADRA1B, ADRA2A, ADRA2C, AEN, AFAP1, AFF2, AGAP2, AGPAT2, AGR2, AGR3, AGRN, AGTR1, AHNAK, AHR, AHRR, AIFM3, AJM1, AK4, AKAP1, AKAP12, AKNAD1, AKT1, ALDH1A2, ALDH1A3, ALDH1B1, ALDH3B1, ALDH3B2, ALKBH2, ALPK3, ALS2CL, AMER1, AMIGO2, AMOTL1, AMPD2, AMZ1, ANGPT4, ANGPTL4, ANK1, ANK3, ANKMY1, ANKRD13B, ANKRD22, ANKRD23, ANKRD30A, ANKRD34A, ANKRD35, ANKRD50, ANO9, ANPEP, ANXA11, ANXA9, AOPEP, AP5B1, APBB2, APOBR, APOL2, APOL4, AQP3, AR, ARAP1, ARC, ARFGEF1, ARFGEF3, ARHGAP10, ARHGAP12, ARHGAP24, ARHGAP29, ARHGAP32, ARHGAP42, ARHGAP8, ARHGEF10L, ARHGEF16, ARHGEF19, ARHGEF3, ARHGEF38, ARHGEF6, ARID3A, ARID5B, ARL4A, ARMC9, ARRB1, ARRDC1, ARSG, ARTN, ASAP3, ASCL2, ASIC1, ASPNAT, ATIC, ATOH8, ATP11C, ATP1B1, ATP2A3, ATP2B1, ATP6V0A4, ATP6V0D2, ATP6V1C2, ATP7B, ATP8A1, ATP8B1, ATP8B2, ATXN1, AUTS2, AVPI1, AXIN2, AZGP1, B3GALT5, B3GNT3, B3GNT5, B4GALNT3, B4GALNT4, B4GALT1, BAG1, BAG3, BAHCC1, BAMBI, BANK1, BARX2, BASP1, BATF, BBC3, BCAR3, BCAS1, BCAS3, BCAS4, BCL2, BCL3, BCL6, BCL9, BCL9L, BCOR, BDKRB2, BEND3, BHLHA15, BHLHE40, BICDL1, BLK, BLNK, BLVRA, BMERB1, BMF, BMP5, BMP7, BOK, BRINP2, BRINP3, BTG1, BTG2, BZW2, C14orf132, C1QTNF1, C1QTNF6, C1orf21, C1orf226, C2CD4C, C2CD4D, C4orf36, C5AR2, C6orf141, C9orf152, CA11, CA12, CA2, CA4, CAB39L, CABLES1, CACFD1, CACHD1, CACNA1H, CACNB3, CACNG4, CADPS2, CALHM2, CALML5, CAMK1D, CAMK1G, CAMK2N1, CAMKK1, CAMSAP3, CAP2, CAPN12, CAPN13, CAPN9, CASKIN2, CASZ1, CBFA2T3, CBR3, CBX2, CBX6, CCDC102A, CCDC125, CCDC159, CCDC170, CCDC183, CCDC33, CCDC57, CCDC68, CCDC78, CCDC83, CCDC85C, CCDC88C, CCDC89, CCDC9B, CCN5, CCND1, CCNP, CCR1, CCSER1, CD14, CD24, CD276, CD44, CD55, CD9, CDC25B, CDC42EP1, CDC42EP2, CDC42EP4, CDC42SE1, CDH1, CDH11, CDH18, CDH3, CDK18, CDK6, CDV3, CDYL, CDYL2, CEACAM5, CEACAM6, CEACAM7, CEBPA, CEBPB, CECR2, CELF3, CELSR1, CELSR2, CEMIP2, CEP290, CERK, CERS4, CFAP206, CFAP45, CFAP61, CGN, CHD3, CHD4, CHD5, CHDH, CHN2, CHRM1, CHST11, CHST15, CIB3, CIITA, CIROZ, CISH, CITED2, CITED4, CLCF1, CLCN6, CLDN3, CLDN4, CLDN7, CLDN9, CLEC3A, CLIC1, CLIP4, CLMB, CLMN, CLMP, CLN3, CLUH, CMBL, CNN2, CNNM1, CNNM3, CNNM4, CNOT12, COBL, COBLL1, COL4A1, COL9A2, COMT, COMTD1, CORO2A, CPAMD8, CPNE2, CPNE7, CPT1A, CRACD, CRACR2A, CRACR2B, CRAT, CREB3L4, CREG2, CRIM1, CRIP2, CRYBG1, CSAD, CSF2RA, CSMD3, CSPG4, CSRNP1, CSTA, CTBP2, CTDSP1, CTDSP2, CTRL, CTXN1, CUEDC1, CXCL12, CXCL14, CXCR4, CXXC4, CXXC5, CYB561, CYP1A1, CYP1B1, CYP24A1, CYP26A1, CYP2B6, CYP2J2, CYP4B1, CYP4F22, CYP4F8, DACH1, DAPK2, DBN1, DBNDD1, DBNDD2, DBP, DCAF4, DCLK1, DCPH1, DCST1, DDAH2, DDIT4, DDR1, DDX60L, DEGS1, DEGS2, DENND2D, DEPTOR, DESI1, DHCR7, DHRS3, DISC1, DKK1, DLC1, DLG3, DLG4, DLG5, DLX1, DLX2, DLX3, DNAAF1, DNAJC12, DNAJC22, DNASE1, DNMBP, DNPEP, DOCK10, DOCK2, DOCK5, DOCK8, DOK7, DOP1B, DRAM1, DRD1, DSC2, DSCAM, DSP, DTNA, DTX3L, DUSP16, DUSP2, DUSP4, DUSP5, DUSP8, E2F2, E2F5, EBF4, ECE1, EDA2R, EDN1, EEF1AKMT4, EEIG1, EEIG2, EFEMP1, EFHD1, EFNA1, EFNA3, EFNA5, EFNB2, EFR3B, EGFL8, EGLN3, EGR3, EHBP1L1, ELAPOR1, ELF3, ELF4, ELF5, ELL3, ELOVL2, ELOVL5, ELP2, EME2, EML3, EML5, EMP2, EMX1, ENC1, ENG, ENO3, ENPP1, ENTPD2, ENTPD6, ENTPD8, ENTREP1, EPAS1, EPB41L1, EPB41L2, EPB41L5, EPHA2, EPHA3, EPHA4, EPHA7, EPHB4, EPN3, EPS15, EPS8, EPS8L1, EPS8L2, ERAP2, ERBB2, ERBB3, ERF, ERGIC1, ERMP1, ESPN, ESR1, ESRP1, ESRP2, ESRRA, ETV6, EVL, EVPL, F12, FADS1, FADS2, FAM107B, FAM110A, FAM110B, FAM110C, FAM131C, FAM167A, FAM174B, FAM178B, FAM234B, FAM241A, FAM43A, FAM53B, FAR2, FASN, FAT1, FAT4, FBLIM1, FBP1, FBRSL1, FBXL8, FCMR, FDFT1, FGD3, FGF18, FGF23, FGFR1, FGFR2, FGFR3, FGFR4, FGFRL1, FHIP2A, FHIP2B, FHL2, FILIP1L, FJX1, FKBP10, FLNB, FLRT2, FLRT3, FLT3, FLVCR2, FMNL1, FN1, FNBP1L, FOS, FOSL1, FOSL2, FOXA1, FOXC1, FOXI1, FOXO6, FOXP1, FOXP2, FOXP4, FRAT2, FREM2, FRK, FRMD3, FRMD4A, FRMD6, FSTL3, FSTL4, FUT8, FUT9, FXYD3, FZD2, FZD5, G6PD, GAB1, GAB2, GADD45B, GADD45G, GALM, GALNT16, GALNT3, GALNT6, GALNT7, GALNTL6, GARNL3, GAS2L1, GATA2, GATA3, GATA4, GBP2, GCNT4, GCOM1, GDF15, GDPD3, GDPD5, GEM, GFRA1, GHR, GJA1, GLIS2, GLUL, GMPR, GNA14, GNAI1, GNAO1, GNB1L, GNL3, GOLGA7B, GPAT3, GPD1L, GPER1, GPM6A, GPR157, GPR160, GPR37L1, GPR68, GPR75-ASB3, GPR87, GPRC5A, GPRC5C, GPRIN3, GRAMD1A, GRAMD2A, GRAMD4, GRB14, GRB7, GREB1, GRHL1, GRHL2, GRHL3, GRIK3, GRIN1, GRINA, GRM4, GRPR, GSE1, GSR, GSTM5, GTF2IRD1, GUCY1A2, GULP1, H2BC26, H3C8, HAGHL, HCAR1, HCAR2, HCAR3, HCN2, HDAC10, HDAC7, HDAC9, HEBP1, HEG1, HES1, HES4, HID1, HILPDA, HIP1R, HIVEP1, HIVEP2, HIVEP3, HK1, HK2, HMCN1, HMGA1, HMGCLL1, HNRNPDL, HOOK2, HOXB2, HOXB3, HOXC11, HOXC13, HOXD8, HPDL, HR, HRH3, HRK, HS6ST2, HS6ST3, HSBP1L1, HSD11B2, HSF4, HSH2D, HSPB1, HYAL2, ICA1, ICAM5, ICOSLG, ID3, IDUA, IER2, IER3, IER5, IER5L, IFFO2, IFI44, IFI44L, IFIT2, IFITM10, IFT122, IFT140, IGDCC3, IGF1R, IGF2BP2, IGFBP3, IGFBP4, IGFBP5, IGSF3, IGSF9, IKZF2, IL17C, IL17REL, IL20RA, IL4R, IL6R, IMPDH1, INF2, INHA, INHBB, INPP4B, INPP5J, INSIG1, INSR, INSYN1, IQANK1, IQCE, IQSEC2, IRF2, IRF2BP2, IRF2BPL, IRS1, IRS2, IRX3, IRX5, ISG20, ITGA10, ITGA2, ITGA5, ITGB4, ITGB5, ITGB6, ITPK1, ITPKA, ITPKC, ITPR2, ITPRID1, ITPRIPL2, ITSN1, JADE2, JAG1, JAG2, JAK1, JAK3, JARID2, JUNB, JUP, KALRN, KAT2B, KAT6B, KAZALD1, KCNE4, KCNF1, KCNG3, KCNH1, KCNH2, KCNJ11, KCNJ2, KCNJ3, KCNK1, KCNK15, KCNK2, KCNK3, KCNK6, KCNN4, KCNQ4, KCTD15, KDM6B, KHNYN, KIAA1217, KIF12, KIF13A, KIF13B, KIFC2, KIFC3, KITLG, KLF10, KLF11, KLF16, KLF3, KLF4, KLF5, KLF6, KLF9, KLHL13, KLHL4, KLRD1, KMT5C, KREMEN2, KRT15, KRT18, KRT19, KRT20, KRT7, KRT80, KRT83, KRT86, KRTAP5-1, KYNU, L1CAM, L3HYPDH, LAD1, LAG3, LAMA3, LAMA5, LAMB1, LAMB2, LAMB3, LARGE1, LARP1, LASP1, LBHD1, LCP1, LDLR, LDLRAD3, LDLRAD4, LENG8, LENG9, LFNG, LHFPL2, LHX1, LHX4, LIF, LIN7A, LINGO1, LIPH, LITAF, LLGL2, LMCD1, LMO1, LMO4, LMOD1, LMTK1, LMTK3, LMX1B, LPCAT4, LPIN1, LRATD1, LRATD2, LRFN1, LRFN2, LRFN4, LRFN5, LRG1, LRIG1, LRP10, LRP2, LRP5, LRP8, LRRC15, LRRC26, LRRC4, LRRC73, LRRC75B, LRRN2, LRRTM4, LTBP3, LTBP4, LTBR, LURAP1L, LXN, LY6D, LYN, LYPD1, LYPD3, LYPD6B, LZTS2, MAB21L4, MACC1, MACIR, MAFA, MAFB, MAFK, MAG, MAGI1, MALL, MALRD1, MAML3, MAMLD1, MAN1A1, MAOA, MAOB, MAP3K8, MAP7D1, MAPK11, MAPK15, MARCKS, MAT2A, MB21D2, MBNL2, MBOAT1, MBP, MCF2L, MCIDAS, MCRIP2, MECOM, MED13L, MEF2D, MEGF6, MEGF9, MET, METRNL, MGLL, MGST1, MID1IP1, MID2, MIDEAS, MIDN, MISP, MISP3, MLLT3, MLLT6, MLPH, MMEL1, MMP15, MMP16, MMP17, MMP9, MNT, MOV10, MPP3, MPP7, MPPED2, MPZL2, MREG, MST1R, MSX2, MTA3, MTCP1, MTSS2, MTUS1, MUC1, MUC16, MUC5AC, MUC5B, MYADM, MYB, MYBBP1A, MYC, MYCL, MYEOV, MYLIP, MYO10, MYO16, MYO18A, MYO1B, MYO1C, MYO3B, MYO5B, MYOF, MYORG, MYZAP, MZB1, N4BP3, NAALADL2, NAB2, NACC2, NAT1, NAV1, NBEA, NBEAL2, NCAM2, NCKAP5, NCOA3, NCOR2, NDST1, NDST4, NEBL, NECAB1, NECTIN1, NECTIN2, NECTIN4, NEDD4L, NEDD9, NEK6, NEK8, NES, NET1, NEURL1, NFATC4, NFIA, NFIB, NFIC, NFKBIA, NFKBIZ, NHERF1, NHERF2, NHS, NHSL3, NIBAN2, NINJ1, NOL3, NOL4L, NOL6, NOP16, NOS1AP, NOTCH1, NOTCH3, NOX5, NOXA1, NPDC1, NPIPB11, NPIPB12, NPIPB13, NPIPB3, NPIPB5, NPNT, NPY1R, NR1D1, NR2F2, NR2F6, NR3C1, NR4A1, NR6A1, NRARP, NRBP2, NRCAM, NREP, NRIP1, NRK, NRL, NRP1, NT5E, NTN4, NTRK2, NTSR1, NUAK1, NUDT4, NUDT4B, NUDT8, NVL, NYNRIN, OASL, OBSCN, OBSL1, ODC1, OGFR, OLFM2, OPHN1, OSBPL10, OSGIN1, OSR2, OVOL1, OVOL2, OXTR, P2RX2, P2RX4, P2RY2, P2RY6, PACSIN3, PADI2, PADI3, PAK4, PALM3, PAQR5, PAQR7, PARD3, PARD6B, PARP9, PATJ, PATZ1, PBX1, PCDH1, PCDH10, PCDH19, PCDH7, PCDH8, PCDH9, PCDHAC2, PCED1B, PCOLCE, PCSK6, PDCD4, PDE3B, PDE4A, PDE4B, PDE4D, PDE8A, PDGFA, PDGFB, PDLIM2, PDLIM5, PDZRN3, PER2, PER3, PERM1, PERP, PEX11A, PGAP6, PGGHG, PGM5, PHEX, PHF21B, PHLDA1, PHLDA2, PHLDB1, PHLDB2, PHLDB3, PIEZO1, PIK3C2B, PIK3C2G, PIK3R1, PIK3R3, PIM3, PIP4K2A, PISD, PITPNC1, PITPNM1, PITPNM2, PITPNM3, PITX1, PKD1L2, PKDCC, PKIA, PKP1, PKP3, PKP4, PLA2G4F, PLAAT2, PLAU, PLCB3, PLCB4, PLCD3, PLCH1, PLCXD3, PLD2, PLEC, PLEKHA2, PLEKHA6, PLEKHA7, PLEKHF1, PLEKHF2, PLEKHG2, PLEKHG3, PLEKHG6, PLEKHH1, PLEKHH2, PLEKHH3, PLEKHN1, PLEKHS1, PLK2, PLK3, PLLP, PLPP2, PLPP3, PLXNA2, PLXNA3, PLXNA4, PLXNB1, PLXNB2, PLXNB3, PLXND1, PMEPA1, PMP22, PNPLA7, PODXL, POLI, POLR1G, POU2AF3, POU2F3, PPAN, PPARGC1B, PPFIA2, PPFIA3, PPFIBP2, PPL, PPM1H, PPM1J, PPP1R13L, PPP1R14B, PPP1R16A, PPP1R18, PPP1R3B, PPP1R3C, PPP1R9B, PPP3CA, PPRC1, PPT2, PRAG1, PRICKLE1, PRICKLE2, PRICKLE3, PRKAR1B, PRKCD, PRKCE, PRKCH, PRLR, PROCA1, PRODH, PROM2, PRR15, PRR15L, PRR19, PRR36, PRR5, PRR5-ARHGAP8, PRR7, PRRT1B, PRRT2, PRRT3, PRSS22, PRSS23, PRSS8, PRTG, PRXL2A, PRXL2B, PSCA, PSD3, PSD4, PTGES, PTH1R, PTHLH, PTK6, PTPRF, PTPRH, PTPRJ, PTPRK, PUS1, PUS10, PUS7, PWWP2B, PXN, QPRT, RAB11FIP4, RAB15, RAB17, RAB20, RAB26, RAB27B, RAB31, RAB37, RAB3D, RAB6C, RAC3, RAI1, RALB, RALGPS2, RAMP3, RAP1GAP, RAP1GAP2, RAP2C, RAPGEF3, RAPH1, RARA, RARG, RASA3, RASAL1, RASD1, RASEF, RASSF10, RASSF3, RASSF8, RBBP8NL, RBL2, RBM47, RBPMS, RCAN3, RCC2, RCN3, REL, REPIN1, RERG, RERGL, RET, RETREG1, RFTN1, RFX5, RGL2, RGS16, RGS22, RGS8, RHBDF1, RHBDL3, RHBG, RHOB, RHOBTB1, RHOBTB3, RHOD, RHOF, RHOH, RHOU, RHOV, RHPN1, RHPN2, RIN1, RIN2, RINL, RIPOR1, RMND1, RND3, RNF103, RNF144B, RNF145, RNF152, RNF207, RNF208, RNF213, RNF223, RNF224, RNF43, RNF44, ROR2, RORC, RPRM, RPS6KA1, RRS1, RTKN, RTL8B, RTN4RL1, RUNDC3B, RUNX1, RUNX2, RUSC1, RXRA, S100A14, S100A16, S1PR3, S1PR5, SACK1A, SACK1B, SACK1H, SAG, SALL4, SAMD1, SAMD10, SAMD11, SAPCD1, SAPCD2, SBNO2, SCARA3, SCARB1, SCART1, SCD, SCIN, SCN1B, SCNN1A, SCUBE2, SCX, SDC1, SDC3, SDC4, SDK2, SEC14L1, SELENBP1, SELENOP, SEMA3B, SEMA3C, SEMA3E, SEMA3F, SEMA4C, SEMA6A, SEMA6B, SERHL2, SERPINE1, SERTAD3, SERTAD4, SESTD1, SETBP1, SGCG, SGK1, SGSM2, SH2B2, SH2D3A, SH2D4A, SH2D5, SH3BP2, SH3BP4, SH3BP5, SH3GLB2, SHANK2, SHB, SHH, SHISA2, SHISA5, SHISA9, SHLD2, SHROOM2, SHROOM3, SIDT1, SIGIRR, SIGLEC15, SIPA1, SIPA1L3, SIRPA, SIRT5, SIX4, SIX5, SLC11A2, SLC12A2, SLC12A4, SLC12A5, SLC15A3, SLC16A3, SLC19A1, SLC1A2, SLC1A5, SLC22A4, SLC22A5, SLC24A3, SLC25A29, SLC25A43, SLC25A45, SLC27A6, SLC29A1, SLC29A2, SLC29A3, SLC2A10, SLC2A4RG, SLC2A6, SLC34A3, SLC35A3, SLC35C1, SLC35D4, SLC35E2B, SLC38A1, SLC38A12, SLC38A2, SLC39A10, SLC39A6, SLC39A8, SLC3A2, SLC43A2, SLC44A2, SLC45A3, SLC4A10, SLC4A3, SLC4A8, SLC5A6, SLC5A8, SLC6A14, SLC6A19, SLC6A6, SLC6A9, SLC7A11, SLC7A2, SLC7A5, SLC7A6, SLC7A8, SLC9A1, SLC9A2, SLC9A7, SLCO4A1, SLCO4C1, SLFNL1, SLIT2, SLITRK1, SLITRK6, SMAD3, SMAD6, SMAD7, SMAGP, SMIM1, SMIM14, SMIM5, SMTNL2, SNAI1, SNAI2, SNAP25, SNX25, SNX33, SOCS3, SOX12, SOX13, SOX18, SOX2, SOX4, SOX9, SP6, SPACA6, SPAG4, SPATA13, SPDEF, SPHK1, SPINT1, SPIRE2, SPNS2, SPOCD1, SPSB1, SPTB, SPTBN2, SPTSSB, SRCIN1, SREBF1, SRGAP1, SRRM3, SRXN1, SSBP2, SSBP4, SSH3, ST3GAL1, ST3GAL4, ST6GALNAC2, ST6GALNAC4, ST6GALNAC5, ST8SIA4, ST8SIA6, STARD10, STARD13, STARD4, STC1, STC2, STEAP3, STEAP4, STING1, STK11IP, STMND1, STOM, STON1, STON2, STPG3, STRA6, STX1A, SULF1, SULF2, SULT2B1, SUSD2, SUSD3, SV2B, SVIL, SYDE2, SYNGAP1, SYNGR1, SYNGR2, SYNJ2, SYNPO2, SYT1, SYT12, SYT17, SYT7, SYTL1, SYTL2, SYTL4, SYTL5, TACC1, TACSTD2, TANC2, TAPBP, TARBP1, TBC1D17, TBC1D30, TBC1D4, TBC1D9, TBKBP1, TBL1X, TBL1XR1, TBX2, TBX3, TBX6, TC2N, TCAF2, TCEA3, TCF7, TCF7L1, TCHH, TEAD1, TEAD2, TEAD3, TEAD4, TENM3, TENT5A, TENT5C, TERT, TESMIN, TET3, TEX14, TFAP2A, TFAP2C, TFAP4, TFPI, TFPI2, TGFB1, TGFB2, TGFB3, TGFBI, TGFBR2, TGFBR3, TGIF1, TGIF2, TH, THBS1, THEM5, THEM6, THRA, THRB, TIGD5, TIMP3, TINCR, TJP2, TJP3, TLCD1, TLE1, TLE2, TLE3, TM4SF1, TM4SF18, TMC6, TMCO6, TMEM131L, TMEM132A, TMEM135, TMEM150C, TMEM164, TMEM184A, TMEM205, TMEM229B, TMEM268, TMEM37, TMEM45B, TMEM51, TMEM63A, TMEM64, TMEM87B, TMPRSS13, TMPRSS2, TMPRSS3, TMT1A, TMTC1, TMTC2, TNC, TNFAIP2, TNFRSF11B, TNFRSF12A, TNFRSF18, TNFRSF1A, TNFRSF21, TNFRSF25, TNFSF10, TNK2, TNRC18, TNS1, TNS2, TNS3, TNS4, TOB1, TP53I11, TP53INP2, TPBG, TPCN1, TPD52, TPD52L1, TPM4, TPO, TRAF3IP2, TRAF4, TRAF5, TRERF1, TRIB1, TRIB3, TRIM16, TRIM17, TRIM3, TRIM46, TRIM47, TRIM54, TRIM56, TRIM65, TRIP10, TRIP6, TRIQK, TRPM4, TRPS1, TSC22D1, TSC22D3, TSEN54, TSKU, TSPAN1, TSPAN14, TSPAN15, TSPAN5, TSPAN9, TSPEAR, TTC39A, TTC39C, TTC6, TTC9, TUFT1, TULP4, TWIST1, TWNK, TXLNB, TYRO3, UAP1L1, UBALD1, UBE2H, UBE2QL1, UBL3, UBL4A, UBQLN4, UBTF, UGCG, UGDH, UGT1A6, UGT2B15, ULK1, UNC13D, UNC5A, UNC5C, UNC5CL, USP3, UST, UTP18, VASN, VASP, VAT1L, VAV2, VAV3, VDR, VEGFA, VEGFB, VEGFC, VEPH1, VIM, VIPR1, VIPR2, VLDLR, VPS37C, VSIG10, VTCN1, VWA7, VWCE, WDR43, WDR90, WDSUB1, WIPF1, WNK2, WNT10B, WNT2B, WNT3, WNT3A, WNT6, WNT7B, WNT9A, XBP1, XKRX, YBX2, YPEL3, ZBTB10, ZBTB2, ZBTB42, ZBTB7A, ZBTB7B, ZC3H12A, ZFHX3, ZFP36, ZFP36L1, ZFP36L2, ZFPM1, ZFTA, ZG16B, ZHX2, ZIC2, ZMIZ1, ZNF239, ZNF296, ZNF362, ZNF395, ZNF444, ZNF467, ZNF469, ZNF485, ZNF488, ZNF608, ZNF703, ZNF704, ZNF710, ZNF750, ZNF804A, ZNF860, ZNRF1, ZNRF2, ZYX

Column: pone.0262378.s014.xlsx-S2A-Up-regulated_genes_1_5_fold_up_padj_0_05; pone.0262378.s009.xlsx-ful_up-MCF7
Genes (7): BTG2, CLEC3A, DRD1, GPER1, PSCA, SACK1A, SOX2

Column: pone.0262378.s014.xlsx-S2A-Unnamed_5
Genes (30): AMACR, ARG2, ASAH2, C1GALT1C1L, CSPG5, CYP2U1, DENND2C, DYRK3, EID2B, EOGT, EOMES, FAM169A, FZD9, GDF15, GPAM, GPRASP2, GPX8, HSPA2, KBTBD11, MAP2K6, PGBD1, POLR2M, SGCB, STAMBPL1, TRIM68, ULBP1, ZNF225, ZNF287, ZNF45, ZNF680

Column: pone.0262378.s014.xlsx-S2A-Unnamed_6
Genes (848): AASDH, AASS, ABCC6, ABHD3, ABLIM2, ACADS, ACSL4, ACTRT3, ADAP2, ADPRM, AGFG2, AKAP5, ALG10, ALG10B, ALKBH3, AMACR, AMBRA1, AMIGO3, AMMECR1, ANKAR, ANKRA2, ANKRD26, ANKRD42, ANTXR1, AP3B2, APBB1, APC, APOOL, ARG2, ARHGAP26, ARHGAP44, ARK2N, ARL13B, ARL15, ARL4D, ARL6, ARMCX1, ARMCX2, ARSK, ARX, AS3MT, ASAH2, ASB8, ASF1B, ASNS, ASPHD2, ASPM, ASRGL1, ATAD2, ATG4A, ATP10D, ATP1B2, ATP6V1B2, B3GLCT, B3GNT4, B4GALT4, B4GALT6, BAIAP3, BATF2, BBS10, BBS12, BBS5, BBS7, BBS9, BCAS2, BCORL1, BDH2, BET1, BEX2, BEX4, BEX5, BIRC2, BMAL2, BPGM, BSN, BTBD3, BTN2A2, BTN3A1, C10orf88, C18orf54, C1GALT1, C1GALT1C1L, C1QL4, C1orf115, C3orf80, C5orf24, C9orf72, CA13, CAMK1, CAPRIN2, CASP8AP2, CCDC117, CCDC121, CCDC126, CCDC136, CCDC138, CCDC15, CCDC163, CCDC171, CCDC191, CCDC28A, CCDC69, CCDC71L, CCDC82, CCDC88A, CCDC97, CCN1, CCNE2, CCP110, CD163L1, CD83, CDADC1, CDC14B, CDC27, CDC5L, CDIN1, CDK20, CDK5R1, CDK5R2, CDKL5, CDKN2D, CENPE, CEP170, CEP19, CEP44, CEP57L1, CEP63, CEP78, CEP97, CFAP184, CFAP20, CFAP69, CFL2, CGAS, CGRRF1, CHAC2, CHAF1B, CHCHD7, CHIC2, CHRM3, CHRNB1, CHST10, CHST12, CHST7, CHUK, CKAP2, CKAP2L, CLDN12, CLGN, CLIP2, CLSPN, CLTCL1, CNTRL, COG6, COMMD2, COMMD8, COQ10A, COQ10B, CPEB4, CPLANE1, CPS1, CRADD, CREBRF, CRLF3, CSNK1G1, CSPG5, CSRNP2, CSRP2, CTH, CTSO, CWC22, CYB5R4, CYLD, CYP2U1, CYTH3, DBR1, DCAF8L1, DCDC1, DCLRE1A, DCLRE1B, DCP1A, DDN, DDX59, DENND2C, DEPDC7, DHDH, DHFR2, DISP1, DIXDC1, DLG2, DLK2, DLL4, DMBX1, DMRT2, DNAAF11, DNAAF4, DNAJB4, DNAJB5, DNAJC24, DNAJC28, DNAJC6, DOCK4, DOLPP1, DPF1, DPF3, DPYSL2, DPYSL4, DPYSL5, DRP2, DSE, DSN1, DTL, DTWD2, DTX2, DUSP18, DUSP19, DYRK3, E2F7, EAF2, EBF3, EFNB1, EGR1, EHD3, EHHADH, EID2B, EIF5A2, ELMOD3, ELOVL3, ELOVL4, ELOVL7, EMILIN2, ENOX2, ENPP4, ENTPD7, EOMES, EPC1, EPDR1, ERICH5, ERO1B, ESCO2, ESR2, ESYT3, ETFDH, EVA1B, EXO1, EXO5, EXOG, EXT1, F2R, FA2H, FAAP24, FAM111B, FAM114A2, FAM117A, FAM124A, FAM13A, FAM161B, FAM169A, FAM184A, FAM220A, FAM221A, FAM222A, FAM229B, FAM241B, FAM78A, FBXL3, FBXO3, FBXO33, FBXO43, FBXO48, FGD1, FLT4, FNIP2, FOXD3, FOXI3, FPGT, FRMD5, FRS3, FSCN1, FYN, FZD9, GALC, GBP4, GBX2, GCA, GDPD1, GET1-SH3BGR, GFI1, GFPT2, GIN1, GMCL1, GMNN, GNE, GOLGA8N, GPAM, GPATCH11, GPR155, GPR176, GPR27, GPRASP2, GPX8, GRK5, GRM2, GTF2B, GTF3C3, GTPBP8, GUCA1B, HAS3, HAUS3, HBEGF, HELQ, HELZ2, HEXIM1, HEYL, HOXA6, HOXA7, HOXB13, HPF1, HRH2, HSF2, HSPA12A, HSPA13, HSPA2, HSPE1-MOB4, HUS1, HYCC1, HYCC2, IFI27L1, IFIT5, IFT46, IFT52, IFT56, IFT70A, IFTAP, IGSF9B, IKBIP, IL1RAP, IL20RB, IMPA1, INPP1, INPP5E, INTS15, INTU, IQCC, IRAK2, IRF7, ISL2, ITGA1, ITM2C, JCAD, KATNAL1, KATNAL2, KBTBD11, KBTBD8, KCNG1, KCNK13, KCNN2, KHDRBS3, KIAA1191, KIAA1586, KIF14, KIF15, KIF21B, KIF3A, KIF5C, KIFAP3, KIZ, KLF15, KLF2, KLHL20, KLHL7, KLHL8, KPNA5, KRABD4, KRABD5, KRR1, LANCL1, LCA5, LEPR, LGMN, LIG4, LIN52, LIPJ, LIX1L, LMTK2, LNPK, LRAT, LRCH3, LRGUK, LRIF1, LRP1, LRP12, LRRC37A3, LRRC49, LRRC57, LRRC8C, LRRIQ1, LRRIQ3, LRWD1, LSM11, LSM6, LYRM9, LYSMD1, LYSMD4, LZTS3, MAGEE1, MAGEH1, MANEA, MAP1A, MAP1B, MAP2K6, MAP6, MAP9, MAPK8, MAPKBP1, MAPRE2, MATCAP2, MCTP1, MED30, MGAT2, MIER3, MINPP1, MKRN2OS, MKS1, MND1, MNS1, MOCS1, MORN2, MOSPD1, MR1, MRAS, MSANTD4, MST1, MSX1, MTBP, MTMR9, MTX3, MUC15, MYBL1, MYEF2, MYLK, NAP1L2, NAP1L3, NAP1L5, NBN, NCAPG, NECAP2, NEDD1, NEU3, NEXMIF, NGFR, NKX3-1, NKX3-2, NME7, NMNAT2, NMNAT3, NPHP1, NR4A3, NRDE2, NSL1, NSMCE3, NUDT17, NXF1, NXN, OAZ2, OCRL, ODF2L, OGDHL, ONECUT1, ONECUT2, OSCAR, OTUB2, OTUD3, OTUD7A, OTULIN, P3H1, PABIR1, PABIR3, PABPC5, PACC1, PAPPA, PAQR3, PARD6G, PAX5, PCDHA1, PCDHA5, PCDHA8, PCDHB10, PCDHB13, PCDHB14, PCDHB5, PCDHB7, PCDHB9, PCDHGA6, PCDHGA9, PCDHGB1, PCDHGB5, PCDHGB6, PCNX4, PCP4L1, PCTP, PCYOX1L, PELI1, PGBD1, PHF20L1, PIGC, PIGH, PITX2, PJA1, PKN3, PLAG1, PLAGL1, PLCG2, PLCXD2, PLEKHO2, PLPPR5, PLRG1, PNPLA8, POGLUT2, POLB, POLK, POMGNT2, POPDC1, PPFIA4, PPIL4, PPM1E, PPP2R5B, PRKACB, PRSS12, PRUNE1, PSMC3IP, PSTK, PTPRA, PUS3, PYGO1, QNG1, R3HCC1, RAB11FIP2, RAB19, RAB23, RAB2B, RAB32, RAB6B, RAB8B, RALGAPA1, RAPGEF2, RBM11, RBM14, RBM14-RBM4, RBM22, RCAN1, RCBTB1, RCBTB2, RDM1, RECK, RECQL, REEP2, RFESD, RGL1, RGS2, RGS9, RHEBL1, RIC8B, RIT1, RLN1, RLN2, RMDN2, RND1, RNF182, RNF185, RNF19B, RNF41, RNF6, RNF8, RNFT1, RNFT2, RP2, RTL5, RWDD3, SACS, SALL2, SAMHD1, SAMTOR, SAXO6, SCAI, SCAND3, SCML2, SCN8A, SDC2, SEC22A, SEMA3G, SEMA4F, SEMA6C, SERPINB8, SERPINB9, SERPINI1, SESN3, SGCB, SGO1, SGSM1, SGTB, SHC3, SHLD1, SHOX2, SHROOM1, SIKE1, SIRT4, SKA1, SKP2, SLAIN1, SLC12A6, SLC22A17, SLC23A2, SLC25A4, SLC25A42, SLC31A2, SLC35A5, SLC35E4, SLC36A1, SLC37A2, SLC37A3, SLC45A1, SLC45A4, SLC47A1, SLC4A1AP, SLC60A2, SLC67A2, SLC8B1, SLF1, SLU7, SMG8, SMIM3, SMPD1, SNAPC1, SNN, SNORC, SNRNP27, SOAT1, SOCS7, SORBS1, SP4, SPATA31H1, SPATA7, SPC25, SPINDOC, SPRTN, SPRY3, SPSB4, SPTY2D1, SREK1IP1, SRSF4, ST3GAL2, ST3GAL3, STAMBPL1, STARD5, STIMATE, STOML1, STOX1, STPG1, STX7, STXBP4, SYN1, SYNE1, SYNM, SYP, TANGO6, TARS3, TBC1D19, TBC1D22B, TBC1D31, TBC1D8B, TBPL1, TCAF1, TCF19, TCTN2, TERF2IP, TES, TEX9, TFIP11, THAP1, THAP10, THAP3, THEMIS2, THUMPD1, TIGD3, TIPE3, TIPIN, TLCD4-RWDD3, TLE4, TLN2, TMCC2, TMED7-TICAM2, TMED8, TMEFF1, TMEM128, TMEM151A, TMEM169, TMEM17, TMEM170B, TMEM171, TMEM179, TMEM182, TMEM184C, TMEM209, TMEM237, TMEM263, TMEM39A, TMEM47, TMEM67, TMEM68, TMEM81, TMOD2, TMT1B, TMX4, TNFAIP3, TNFRSF11A, TPST1, TPST2, TRA2A, TRAF1, TRAM1L1, TRIM21, TRIM23, TRIM36, TRIM68, TRIM9, TRMT1L, TRPV4, TSPAN33, TSPAN6, TTBK2, TTC33, TTC5, TTL, TTN, TTPA, TTPAL, TUBB2A, TUBB3, TUBB4A, TYW1B, UBE2D1, UBE2W, UBLCP1, ULBP1, ULBP2, ULBP3, USB1, USP30, VWDE, WARS2, WDCP, WDR17, WDR47, WDR7, WHAMM, XRRA1, YIPF4, YOD1, YPEL2, ZBTB18, ZBTB38, ZBTB41, ZBTB8B, ZC3H6, ZC3HC1, ZC4H2, ZCCHC24, ZCCHC4, ZDBF2, ZDHHC13, ZFAND4, ZFAT, ZFP14, ZFP30, ZFP69, ZGLP1, ZIC3, ZKSCAN4, ZKSCAN5, ZKSCAN8, ZNF10, ZNF100, ZNF112, ZNF160, ZNF18, ZNF181, ZNF211, ZNF221, ZNF222, ZNF225, ZNF227, ZNF234, ZNF268, ZNF273, ZNF280A, ZNF281, ZNF287, ZNF304, ZNF322, ZNF354C, ZNF391, ZNF419, ZNF420, ZNF430, ZNF432, ZNF440, ZNF445, ZNF449, ZNF45, ZNF483, ZNF484, ZNF510, ZNF527, ZNF530, ZNF540, ZNF543, ZNF568, ZNF569, ZNF570, ZNF585A, ZNF585B, ZNF611, ZNF614, ZNF615, ZNF619, ZNF658, ZNF680, ZNF681, ZNF684, ZNF697, ZNF699, ZNF708, ZNF709, ZNF737, ZNF774, ZNF776, ZNF790, ZNF793, ZNF805, ZNF816, ZNF821, ZNF829, ZNF850, ZRANB1, ZSCAN26, ZUP1, ZYG11B

Column: pone.0262378.s009.xlsx-CPI1612_5_nM_down-MCF7
Caption: RNA-seq differential expression data for MCF7, T47D, and ZR751 cells treated with CPI-1612, Fulvestrant, or combination.Source data for S3A Fig.(XLSX)  Click here for additional data file
Genes (455): ABCA2, ABCB9, ABCC5, ABCG1, ABHD11, ABTB2, ACACB, ACAP3, ACKR3, ACP3, ACSS1, ADCY5, ADCY6, ADGRF4, ADRA2C, AFAP1, AGRN, AHNAK, AHR, ALDH3B2, AMOTL1, ANGPTL4, ANKRD23, ANKRD35, APOBR, APOL4, AQP3, AR, ARHGAP27, ARHGAP29, ARHGAP32, ARHGAP8, ARHGEF10L, ARHGEF16, ARHGEF19, ARID5B, ARMC9, ARRB1, ASAP3, ATP1B1, ATP2A3, ATP6V0A4, ATP6V1C2, ATP8B1, ATXN1, B3GNT3, B4GALT1, BAG3, BAHCC1, BAMBI, BASP1, BATF, BCAR3, BCL3, BCL6, BCL9L, BHLHE40, BICDL1, BMF, BTG2, C14orf132, C1orf21, C2CD2, C6orf141, CA4, CACHD1, CALHM2, CAMK1G, CAMK2N1, CAMSAP3, CASKIN2, CASZ1, CBLB, CCDC159, CDC42EP4, CDH1, CDK18, CECR2, CERK, CFAP45, CGN, CHRD, CHST15, CIROZ, CITED2, CLCF1, CLDN4, CLEC3A, CLMN, CNNM4, CNOT12, CORO2A, CPAMD8, CRIP2, CRYBG1, CSAD, CSRNP1, CTDSP2, CXCR4, CXXC5, CYP2W1, DBP, DCAF4, DHRS3, DLX1, DLX2, DLX3, DMPK, DNMBP, DOCK10, DOP1B, DRAM1, DRD1, DSP, DUSP4, DUSP5, EFHD1, EFNA1, EFNA3, EFR3B, ELF3, ELF5, ELL3, EML5, ENC1, ENPP1, ENTPD8, EPB41L5, EPHA2, EPHB3, EPN3, EPPK1, EPS8L1, ERBB2, ESPN, ESRP2, EVPL, FAM107B, FAM110A, FAM110C, FAM174B, FAM234B, FAM43A, FGFR3, FHIP2A, FLRT3, FOXI1, FOXO6, FRMD3, FRMD4A, FRMD4B, FSTL4, GALM, GALNT16, GAS2L1, GATA2, GDPD5, GHR, GLIS2, GLUL, GPER1, GPRC5A, GPRC5C, GRAMD1A, GRB7, GRHL1, GRHL2, GSE1, HCAR1, HES1, HID1, HILPDA, HIP1R, HK2, HOXB2, HOXB3, HOXC13, HR, HSH2D, ICOSLG, IER2, IFFO2, IFT140, IGSF3, IGSF9, INHA, INHBB, INPP5J, INSYN1, IRF2BPL, ITGB4, ITPRIPL2, JUNB, KALRN, KCNN4, KIAA1217, KIF12, KIF13B, KIFC3, KLF10, KLF3, KLF4, KLF5, KREMEN2, KRT80, LAMA5, LFNG, LHFPL2, LHX1, LIPH, LITAF, LMTK3, LPIN1, LRATD1, LRATD2, LRRC75B, LYN, LYPD3, MAFA, MAFB, MAN1A1, MAPK15, MARCKS, MBNL2, MBOAT1, MCF2L, MEGF6, MEGF9, MICALL2, MID2, MIDEAS, MIDN, MISP, MISP3, MLPH, MMP16, MTMR11, MUC1, MYADM, MYB, MYLIP, MYO18A, MYORG, N4BP3, NACC2, NBEAL2, NCOA3, NCOR2, NECTIN2, NECTIN4, NEDD9, NET1, NFKBIZ, NHSL3, NIBAN2, NOTCH3, NPAS1, NR2F2, NRBP2, NTSR1, NVL, NXPH3, OSBPL7, OSR2, OVOL1, P2RY2, P2RY6, PALM3, PCDH1, PCDHB4, PCED1B, PDGFB, PER2, PEX11A, PGM2L1, PHLDA2, PHLDB3, PIEZO1, PIK3C2B, PISD, PITPNM1, PKD1L2, PKP1, PLCH1, PLEC, PLEKHA6, PLEKHF1, PLEKHG6, PLEKHH2, PLEKHH3, PLEKHN1, PLLP, PLPP3, PLXNA3, PLXND1, PMP22, PNPLA7, PODXL, PPL, PPP1R3C, PRKCD, PRLR, PRR15, PRR15L, PRRT3, PRSS22, PRSS8, PSCA, PTPRH, RAB15, RAB26, RAB27B, RAB3D, RAP1GAP, RARA, RARG, RASEF, RASSF3, RBBP8NL, RETREG1, RGL2, RGS16, RHBDF1, RHBDL3, RHBG, RHOB, RHOU, RHPN2, RND3, RNF144B, RNF207, RNF43, RPRM, RTN4RL1, RUNDC3B, RXRA, S1PR3, SACK1A, SALL4, SAMD11, SCARA3, SDC1, SDC4, SELENBP1, SEMA3B, SEMA3F, SEMA4C, SFI1, SH2D4A, SH3BP4, SHB, SHISA2, SHISA9, SHROOM2, SHROOM3, SIDT1, SLC12A2, SLC16A3, SLC22A4, SLC22A5, SLC25A29, SLC2A10, SLC4A8, SLC9A1, SLCO4A1, SLCO4C1, SMAD3, SMAD6, SMIM5, SMTNL2, SOCS3, SOX13, SOX2, SOX9, SP6, SPACA6, SPDEF, SPIRE2, SRCIN1, SREBF1, SSH3, ST3GAL1, ST3GAL4, ST6GALNAC2, ST8SIA4, STARD4, STON1, STON2, STRA6, STX1A, SYTL2, TACC1, TBX2, TBX3, TCAF2, TCF7L1, TEAD3, TENT5C, TESK2, TFAP2C, TGFBR3, TINCR, TJP3, TLE3, TMC6, TMEM150C, TMEM37, TMEM51, TMEM63A, TMPRSS2, TMT1A, TNFAIP2, TNFRSF11B, TNFRSF12A, TNFRSF1A, TNK2, TNRC18, TNS1, TNS3, TP53I11, TRAF4, TRAF5, TRERF1, TRIB1, TRIM16, TRIM3, TRIP10, TSC22D3, TSKU, TSPAN14, TSPAN5, TSPAN9, TUFT1, ULK1, UNC5CL, USP35, VASN, VAT1L, VAV3, VDR, VIPR1, VTCN1, WNT2B, WNT7B, WNT9A, XKRX, YPEL3, ZBTB42, ZBTB46, ZFPM1, ZMIZ1, ZNF444, ZNF467, ZNF703, ZNF750

Column: pone.0262378.s009.xlsx-CPI1612_5_nM_down-T47D
Caption: RNA-seq differential expression data for MCF7, T47D, and ZR751 cells treated with CPI-1612, Fulvestrant, or combination.Source data for S3A Fig.(XLSX)  Click here for additional data file
Genes (138): ABCC5, AKNA, AMIGO2, ANGPTL4, ANKRD22, AUTS2, BAMBI, BCOR, BLNK, BTG1, BTG2, CBX4, CCNG2, CCNO, CEBPA, CERK, CITED2, CLDN1, CNOT12, CORO2A, CSRNP1, DUSP10, EDARADD, EFNA1, EFNA3, EFNA4, ELF3, ELF5, ENC1, EPAS1, EPHA4, EPN3, ERRFI1, ESRRA, EVPLL, FBXO32, FCHO1, FOXD2, FOXO6, FZD4, GLIS2, GNAI1, GPR157, GRB7, GRHL3, HDAC5, HES1, HILPDA, HOXC13, IER2, IL1R1, INAVA, INPP5J, IRF2BPL, IRX5, ITPRIPL2, JUNB, JUND, KLF10, KLF3, KLF4, KLHDC7A, LFNG, LIN28A, LIPH, LITAF, LMO4, LRIG3, LYPD3, MAP3K1, METRNL, MIDN, MISP, MYADM, NAB2, NECTIN4, NR2F2, NUDT4, PALMD, PCDH1, PCED1B, PER2, PHLDB1, PHLDB2, PLEKHF1, PLEKHF2, PLK2, PLPP3, PPP1R3B, PRKCD, PRR15, PRR15L, PRSS22, PRSS8, PTGER4, RAB3D, RARG, RBBP8NL, RHOV, RND3, RNF43, RTN4RL1, S1PR5, SASH1, SHISA2, SLC40A1, SLC9A1, SOWAHC, SOX13, SOX2, SOX4, SOX9, SP6, SREBF1, ST3GAL1, TACSTD2, TCAF2, TCF7L1, TENT5C, TFAP2C, TJP3, TLE1, TLE3, TMEM131L, TMEM139, TMEM86A, TMPRSS2, TNS1, TRERF1, TRIB1, TRIL, TRIP10, VASN, VDR, ZFP36L2, ZNF385A, ZNF608, ZNF750

Column: pone.0262378.s009.xlsx-CPI1612_5_nM_down-ZR751
Caption: RNA-seq differential expression data for MCF7, T47D, and ZR751 cells treated with CPI-1612, Fulvestrant, or combination.Source data for S3A Fig.(XLSX)  Click here for additional data file
Genes (214): ABCB9, ABCC5, ABCG1, ABTB2, AHR, AMOTL1, ANGPTL4, ANKRD22, ARHGAP12, ARHGAP29, ARHGEF37, ARID5B, ARL4A, ARRB1, ATP1B1, AUTS2, AVPI1, AXIN2, BAMBI, BCAR3, BCL3, BCL6, BCL9L, BCOR, BMP4, BTG1, C1orf116, CASZ1, CCNO, CDC42EP1, CDC42EP4, CDKN1B, CDR2L, CECR2, CFAP45, CGN, CHRM1, CHST15, CLDN4, CNOT12, CRISPLD2, CSRNP1, DNMBP, DTX4, DUSP10, DUSP4, DUSP5, EDARADD, EDN2, EEIG1, EFNA3, EGLN3, ELF3, ENC1, EPAS1, EPN3, ERRFI1, ETV6, FAM110C, FAM234B, FAM43A, FLRT3, FOXA3, FOXI1, FOXO6, GADD45B, GATA3, GCNT1, GLIS2, GPR157, GPR39, GPRC5A, GRB7, GRHL1, GRHL2, GRHL3, HDAC5, HES1, HILPDA, HIVEP2, HOXC13, IER2, IGSF3, IGSF9, IL17RE, IL1R1, IL6R, INAVA, IRF2BPL, IRX5, ITPRIPL2, KCNN4, KIAA0040, KIAA0513, KIAA1217, KIAA1671, KIF13B, KLF3, KLF4, KLF5, KLF7, LFNG, LGR4, LIMK2, LIPH, LRATD1, LRATD2, LURAP1L, LYPD3, MARCKS, MID1IP1, MIDEAS, MIDN, MOB3B, MYADM, MYLIP, MYORG, N4BP3, NECTIN4, NHSL3, NR2F2, NUAK2, NUDT4, OSR2, P2RY2, PALMD, PCDH7, PDZRN3, PER2, PIK3R3, PLEKHF1, PPP1R3B, PRKCD, PRR15L, PRSS8, PTAFR, PTPN12, RAB20, RAB30, RARG, RASD2, RASSF3, RBBP8NL, RGS16, RGS2, RHOV, RHPN2, RIN2, RND1, RND3, RNF144B, RNF152, RTN4RL1, S1PR3, SELENBP1, SH2D4A, SH3BP4, SH3RF1, SHB, SHROOM2, SIK3, SIX4, SLC52A3, SLC9A1, SMIM5, SOX13, SOX4, SOX9, SP6, SPATA13, SPDEF, SPRY1, SPTLC2, SREBF1, ST3GAL1, STON1, SUSD6, SYBU, SYTL2, TACSTD2, TBC1D9, TCAF2, TENT5B, TENT5C, TFAP2A, TFAP2C, TGFB3, TGFBR2, TLE1, TLE3, TMEM86A, TOX3, TRAF5, TRERF1, TRIB1, TRIL, TRIM16, TRIP10, TSC22D1, TSC22D3, TSPAN5, TSPAN9, TUFT1, USP53, VASN, VDR, VTCN1, WNT7B, ZBTB10, ZC3H12A, ZNF385A, ZNF608, ZNF703, ZSWIM6

Column: pone.0262378.s009.xlsx-CPI1612_5_nM_up-MCF7
Caption: RNA-seq differential expression data for MCF7, T47D, and ZR751 cells treated with CPI-1612, Fulvestrant, or combination.Source data for S3A Fig.(XLSX)  Click here for additional data file
Genes (31): AMACR, ARG2, ASAH2, C1GALT1C1L, CSPG5, CYP2U1, DENND2C, DYRK3, EID2B, EOGT, EOMES, FAM169A, FZD9, GATA4, GDF15, GPAM, GPRASP2, GPX8, HSPA2, KBTBD11, MAP2K6, PGBD1, POLR2M, SGCB, STAMBPL1, TRIM68, ULBP1, ZNF225, ZNF287, ZNF45, ZNF680
